Source: Rummagene, which extracts columns of genes from supplementary tables. Genes are given as human symbols even where the study used another organism, and not in the table's order.

Genes (20): ABHD16B ASS1 BEST1 CELF6 CYP4F11 DDX60 EGR1 H2AC19 HERC5 HSPA6 IFIT3 KCNE5 LY96 MT1F MT2A PCDHGC3 RENBP SLC67A1 TNFRSF6B VNN2
Column: v1.xml-TABLE_1-Gene

Genes (20): AHNAK CCDC39 CHAC1 CNTF DSP GABRR2 GPRC5D HEG1 IGSF9 ITPR2 MKI67 MYH11 PDGFRA PIK3R2 RAPH1 SAMD9 SETBP1 SLC24A2 SULT1A4 TET1
Column: v1.xml-TABLE_2-Gene

Paper: PMC12326551
